Paper: PMC12547736
Source: Rummagene, which extracts columns of genes from supplementary tables. Genes are given as human symbols even where the study used another organism, and not in the table's order.

Column: main.nxml-Table-Gene_name
Genes (6): BMP2 COL1A1 BGLAP RUNX2 FBLN1 FOXO1
